Gene lists read by software from the paper's tables and supplementary files (Rummagene). Names were converted to human gene symbols, whatever the organism studied; row order is not kept.

Genes (6): ATL1 RAB10 REEP1 RTN2 SPAST VCP
Column: 12929_2017_Article_403.nxml--Unnamed_0
Caption: from the nuclear envelope to the entire cytoplasm and making contact with plasma membrane [**1**]  Molecular functions and disease associations of ER morphology regulatorsVCPATL1RTN2REEP1SPASTRAB10

Paper: PMC5757295
